Source: Rummagene, which extracts columns of genes from supplementary tables. Genes are given as human symbols even where the study used another organism, and not in the table's order.

Genes (89): ID1 BIRC3 WNT2B HES5 LFNG DAB2 RB1 HEY2 HEYL CCN4 HEY1 LRG1 GCLC BMP2 SOCS3 GADD45A CDKN1B STAT1 FTH1 HERPUD1 ARNT CDKN1A BAX EMP1 BBC3 SERPINE1 CPT2 GSR GADD45B VEGFA TXNRD1 HPRT1 CCND2 CCL5 PPARD CEBPD PTCH1 SORBS1 WNT1 IRF1 SQSTM1 FAS BMP4 WNT3A IFRD1 HMOX1 NQO1 AXIN2 TNF NOTCH1 CSF1 ACSL4 ACSL5 ICAM1 RPLP0 BCL2L1 CCND1 WNT5A ACSL3 MMP7 FABP1 B2M BCL2A1 PCNA FOSL1 TXN BTG2 FCER2 ADM SLC27A4 OLR1 JAG1 GAPDH HES1 MCL1 LDHA EPO GATA3 IFNG EGFR ACTB TNFSF10 GCLM ATF4 MYC BCL2 WNT6 SLC2A1 CA9
Column: ijms-16-16655-s001.xlsx-Fluoxetine_5uM-FLX_control-Symbol; ijms-16-16655-s001.xlsx-Fluoxetine_5uM-Symbol
Caption: Click here for additional data file

Genes (7): MMP7 SQSTM1 RB1 MYC LRG1 FOSL1 STAT3
Column: ijms-16-16655-s001.xlsx-Fluoxetine_5uM-FLX_control-Unnamed_4
Caption: Click here for additional data file

Genes (11): HEY2 WNT6 FOSL1 MYC HES1 SQSTM1 HMOX1 WNT3A HEY1 WNT1 HEYL
Column: ijms-16-16655-s001.xlsx-Fluoxetine_5uM-Unnamed_4
Caption: Click here for additional data file

Paper: PMC4519971
